Paper: PMC5073873
Source: Rummagene, which extracts columns of genes from supplementary tables. Genes are given as human symbols even where the study used another organism, and not in the table's order.

Column: 12885_2016_2847_MOESM6_ESM.xlsx-LET-Molecules
Genes (17): AOX1, AQP3, BMP7, CCL2, DHRS2, EYA4, MME, MUC5B, PDE10A, PLAAT3, RASGRP1, RPS6KA6, STAT4, TRPC6, UBD, UGT2B17, WIPF1
